Paper: PMC10591418 (part 2 of 3)
Gene lists read by software from the paper's tables and supplementary files (Rummagene). Names were converted to human gene symbols, whatever the organism studied; row order is not kept.

Column: 12711_2023_849_MOESM5_ESM.xls-3567-Official_Symbol
Caption: genes (12,826 gene families), of which 12,464 genes were present in all nine species, 3**5**  Additional file 5: Table S4. Evolutionary analysis. The numbers used to name the sublists correspond to the number of different types of the orthologous genes in Fig. 2
Genes (2133): AADAT, AAMDC, AASDH, ABCA1, ABCA12, ABCA2, ABCA3, ABCA4, ABCB1, ABCB11, ABCB7, ABCB8, ABCC5, ABCG4, ABHD17B, ABHD3, ABHD4, ABI3, ABITRAM, ABLIM3, ABRA, ABRAXAS1, ABTB3, ACACA, ACAD11, ACADL, ACO1, ACOT12, ACOX1, ACOX2, ACOX3, ACSL4, ACSM3, ACVR1C, ADAM19, ADAM23, ADAM33, ADAMTS14, ADAMTS17, ADAMTS18, ADAMTS19, ADAMTS2, ADAMTS20, ADAMTS3, ADAMTS9, ADAMTSL2, ADAT1, ADCY8, ADD1, ADGRA3, ADGRB1, ADGRB2, ADGRB3, ADGRG6, ADH6, ADI1, ADRA1B, AEBP2, AFF2, AFG3L2, AFTPH, AGBL5, AGO1, AGO2, AGO3, AGO4, AGPAT3, AGTR1, AGXT, AHDC1, AHI1, AIG1, AK2, AKAP10, AKAP11, AKAP12, AKAP14, AKAP6, AKR1E2, ALDOC, ALG12, ALKAL2, ALKBH3, ALKBH5, ALPK1, ALPL, ALS2, ALX4, AMMECR1, AMN, AMOT, ANAPC1, ANAPC7, ANGPT1, ANGPT2, ANKRD11, ANKRD13D, ANKRD24, ANKRD42, ANKS1B, ANO3, ANO4, ANO5, ANTXR1, ANTXR2, AOX1, AP1B1, AP1G2, AP1S3, AP2B1, AP3B1, AP3B2, AP3M2, AP4B1, AP4S1, APBA1, APBB1, APBB1IP, APBB2, API5, APIP, APOD, AQP3, AQP4, AQP8, ARF6, ARFGEF1, ARFGEF2, ARFGEF3, ARHGAP24, ARHGAP27, ARHGAP29, ARHGAP35, ARHGAP42, ARHGAP44, ARHGAP5, ARHGEF12, ARHGEF33, ARHGEF38, ARID3C, ARL5B, ARL6IP5, ARL8B, ARMC1, ARMC3, ARMC6, ARMH3, ARPC2, ARRDC3, ASAH1, ASB15, ASB6, ASCL2, ASCL3, ASH2L, ASPG, ASPN, ASPSCR1, ASS1, ATAD2, ATAD2B, ATE1, ATF3, ATG10, ATP10A, ATP10B, ATP10D, ATP12A, ATP13A2, ATP13A4, ATP1A1, ATP2A2, ATP2A3, ATP2B1, ATP2B4, ATP5MF, ATP6V0A1, ATP6V0D2, ATP6V1B2, ATP6V1G1, ATP7A, ATP7B, ATP8B1, ATP8B2, ATXN1L, AVPR2, AZI2, B2M, B3GNT9, B4GALT3, BACE1, BAHCC1, BAIAP2L1, BANP, BARHL2, BASP1, BBOX1, BBS2, BBS9, BBX, BCAT1, BCHE, BCL2L14, BCL6, BCORL1, BEAN1, BHLHA15, BICC1, BID, BIK, BIRC6, BIRC7, BMPER, BNIP1, BPGM, BPNT1, BPNT2, BRDT, BRINP1, BRMS1L, BRS3, BUD31, BZW1, C1QL1, C1QL2, C1QL3, C1QTNF12, C1QTNF2, C21orf58, C22orf39, C3, C7orf57, C9orf72, C9orf78, CA6, CA8, CAAP1, CACNA1B, CACNA1C, CACNA1D, CACNA1E, CACNA2D3, CACNG2, CACNG3, CACNG4, CALM2, CAMK2G, CAMKV, CAMSAP1, CANX, CAPN10, CAPN11, CAPN14, CAPN3, CAPN5, CAPSL, CAPZA3, CARD11, CARF, CARHSP1, CARS1, CASC3, CASP14, CASP8, CAT, CATSPER2, CBLN1, CBY2, CCDC137, CCDC149, CCDC170, CCDC174, CCDC43, CCDC6, CCDC90B, CCKAR, CCL20, CCM2, CCN1, CCN4, CCNA2, CCND1, CCNG1, CCNI2, CCNL1, CCP110, CCPG1, CD14, CD164, CD1C, CD200, CD200R1, CD200R1L, CD226, CD36, CD38, CD40LG, CD47, CD80, CD83, CD99, CDADC1, CDC20, CDC34, CDC37L1, CDC42BPA, CDC42BPB, CDC42EP3, CDC7, CDCA3, CDH1, CDH10, CDH15, CDH23, CDH6, CDH8, CDH9, CDHR4, CDK19, CDKL1, CDS1, CDT1, CDX1, CDX4, CEBPB, CEBPD, CEBPG, CEBPZ, CEL, CELF1, CENPL, CEP120, CEP20, CEP76, CERK, CERS2, CERS6, CETN1, CETN3, CFAP100, CFAP221, CFAP77, CFAP97, CFL2, CFTR, CHAT, CHD7, CHD9, CHFR, CHIA, CHID1, CHLSN, CHMP1A, CHMP7, CHPF, CHRAC1, CHRM2, CHRNA6, CHRNB3, CHST11, CHST12, CHST14, CHST8, CHTF18, CHURC1, CIB1, CISD2, CIT, CITED2, CKAP2, CKB, CKMT2, CLBA1, CLCN3, CLCN4, CLCN5, CLCN6, CLDN1, CLDN16, CLDND1, CLIC2, CLINT1, CLIP1, CLN6, CLRN2, CLSTN1, CLUL1, CLYBL, CNOT4, CNOT6, CNTNAP1, CNTNAP2, CNTNAP4, CNTNAP5, COCH, COL13A1, COL17A1, COL20A1, COL26A1, COL5A1, COL6A3, COL9A1, COL9A3, COLGALT1, COMMD9, COMT, COMTD1, COP1, COPB2, COPG1, COPG2, COPS3, COPS5, COQ10A, COQ5, COQ7, COQ9, CORO6, COX7B, COX7C, CP, CPA1, CPA2, CPA6, CPE, CPEB2, CPLX3, CPQ, CPS1, CRACD, CRBN, CRCP, CREB3L1, CREB3L2, CREB3L3, CRH, CRHBP, CRIM1, CRISP3, CROT, CRYGS, CSMD2, CSMD3, CSNK1G1, CSTA, CSTF3, CSTPP1, CTBP2, CTDP1, CTNNA1, CTNNA2, CTNNB1, CTRB2, CTSO, CTTNBP2NL, CUBN, CUL1, CUX1, CX3CL1, CYB5A, CYB5R2, CYLD, CYP17A1, CYP1A1, CYP1A2, CYP21A2, CYP2C18, CYP2D6, CYP3A5, CYP7A1, CYP7B1, D2HGDH, DAB2, DAGLB, DAP, DAPP1, DAZAP1, DBH, DCAF10, DCAF5, DCBLD1, DCLK3, DCTN3, DCTN4, DCTN5, DCX, DDC, DDR1, DDX1, DEK, DENND1B, DENND2C, DENND5A, DENND5B, DENR, DEPDC7, DESI2, DGKD, DGKH, DGKI, DGKZ, DGLUCY, DGUOK, DHDDS, DHFR, DIRAS2, DISC1, DKK1, DLEC1, DLGAP2, DLK1, DLX6, DMD, DMRT3, DMRTA2, DMXL1, DNAAF11, DNAH1, DNAH10, DNAH5, DNAH8, DNAJA2, DNAJA3, DNAJC11, DNAJC13, DNAJC2, DNAJC7, DNAJC9, DNM1L, DOC2B, DOCK1, DOCK10, DOCK11, DOCK2, DOCK3, DOCK4, DOCK5, DOCK9, DOK2, DOLPP1, DPCD, DPEP1, DPH1, DPY30, DPYSL2, DRC3, DRC4, DTD2, DTWD2, DUS2, DUSP28, DUSP29, DVL1, DYNC1H1, DYNC2H1, DZIP1L, E2F4, E2F6, E2F7, EAPP, EBAG9, ECD, ECHDC1, EDEM1, EDEM3, EDIL3, EEF1A2, EEF1D, EFCAB10, EFHD2, EFNA5, EGFL7, EGFLAM, EGFR, EGLN3, EGR3, EHF, EI24, EIF2AK2, EIF3B, EIF3H, EIF4E3, EIF4EBP3, ELAPOR2, ELFN1, ELFN2, ELMOD1, ELOVL5, ELOVL6, EMID1, EML6, EMP2, ENC1, ENGASE, ENHO, ENPP3, ENPP4, ENTPD5, ENTREP2, EPB41L5, EPC2, EPHA3, EPHA4, EPHA5, EPHA7, EPHA8, EPHB1, EPHB2, EPHB3, EPHB6, EPM2A, ERBB2, ERBB3, ERBB4, ERC1, ERCC6L2, ERG, ERH, ERLIN1, ERN1, ERO1A, ESRP2, ESYT3, ETNK2, ETV3, ETV6, EVC, EVX2, EXD2, EXOC1, EXOSC10, EXOSC3, EXOSC8, EYA1, EZH2, F13B, F2RL1, F2RL2, F3, F8, F9, FAAP24, FABP2, FADD, FAM110B, FAM120A, FAM135B, FAM13B, FAM13C, FAM163B, FAM167B, FAM169A, FAM171A1, FAM177A1, FAM180A, FAM184A, FAM184B, FAM199X, FAM20C, FAM43A, FAM76A, FAM78B, FAM81B, FAN1, FANCI, FANCM, FAR2, FARP1, FARP2, FASTK, FAT1, FAT2, FAT3, FAU, FAXDC2, FBLN1, FBXL18, FBXO16, FBXO3, FBXO30, FBXO33, FBXO7, FBXW11, FCHO1, FECH, FER1L6, FEZF2, FGD4, FGD5, FGF19, FGF22, FGF3, FGF4, FGFBP2, FGFR4, FGGY, FGR, FHL1, FHOD1, FHOD3, FIBCD1, FILIP1, FKBP3, FLI1, FLII, FLNB, FLT4, FMNL1, FOXA1, FOXA2, FOXF1, FOXF2, FOXG1, FOXI1, FOXK1, FOXN1, FOXN2, FOXRED2, FREM2, FRMD4A, FRMD6, FRMD7, FRRS1L, FSCN2, FSHB, FST, FTL, FTO, FYB1, G2E3, G3BP1, G6PC2, GABARAPL2, GABRA5, GABRB2, GABRE, GABRG3, GABRP, GABRQ, GAD1, GADD45A, GAL3ST2, GALNT16, GALNT9, GALR3, GAREM1, GASK1B, GATA2, GATA3, GATA4, GATA5, GATA6, GATD3, GATM, GBX1, GC, GCC1, GCC2, GCNT4, GDF10, GDF2, GDF5, GDF6, GDPD4, GFM2, GFOD2, GFPT1, GFPT2, GFRA2, GGH, GHDC, GID4, GINS4, GIP, GIT2, GJA1, GJB2, GLI2, GLRA1, GLRX, GLYCTK, GLYR1, GM2A, GMDS, GMNC, GNA12, GNAI1, GNAI3, GNAT2, GNAZ, GNB1L, GNPDA1, GNPNAT1, GOLGA7, GOLGA7B, GPAT4, GPATCH11, GPC4, GPHRB, GPN2, GPR12, GPR18, GPR183, GPR20, GPR37, GPR6, GPR78, GPRC5C, GPSM1, GPX3, GRAMD2B, GRB10, GRIA1, GRIA2, GRIA3, GRIA4, GRID1, GRID2, GRIFIN, GRIN2A, GRIN2B, GRIN3A, GRK1, GRK4, GRM1, GRM4, GRM5, GRM7, GRM8, GRSF1, GSAP, GSE1, GSPT2, GTF2A1, GTF2A2, GTPBP10, GTPBP2, GTPBP3, GUCA1C, GYS1, GZMA, HAND1, HAPLN1, HAUS6, HAX1, HBM, HCK, HCLS1, HDAC7, HDLBP, HEATR5A, HEATR5B, HECTD1, HELLS, HEPH, HEPHL1, HERC2, HES1, HES2, HEXD, HID1, HINT3, HIP1, HJURP, HMBOX1, HMCN1, HMG20A, HMGA1, HMGN1, HMGXB3, HMMR, HMOX2, HNF1A, HNRNPA0, HNRNPAB, HNRNPLL, HNRNPR, HOOK3, HOXA5, HPCAL1, HPRT1, HPS1, HRH1, HS1BP3, HS2ST1, HS6ST1, HSD17B12, HSD17B4, HSDL1, HSF2, HTATSF1, HTR4, HTRA2, IARS1, IBTK, IDS, IFFO1, IFI27L1, IFITM1, IFNAR2, IFNG, IFNGR2, IFT54, IGF1R, IGFBP1, IGSF21, IKBKE, IKZF1, IL10, IL12B, IL12RB2, IL15, IL17A, IL2, IL20RA, IL6, ILF3, IMMP1L, IMPA2, INA, ING5, INIP, INPP5K, INSR, INSRR, INSYN2B, INTS1, INTS13, INTS15, INTS6, IPO11, IPO5, IPO7, IPO8, IQCC, IQGAP1, IQGAP2, IQGAP3, IQSEC1, IREB2, IRX1, IRX2, ISCU, ITCH, ITGA1, ITGA11, ITGA2, ITGA3, ITGB1BP2, ITM2C, ITPK1, ITPR1, ITPR2, ITPRIPL2, ITSN1, ITSN2, IYD, JADE1, JAK2, KANK1, KANSL1, KAT6A, KAT6B, KAZALD1, KAZN, KBTBD11, KBTBD8, KCNA4, KCNAB1, KCNG2, KCNK1, KCNK10, KCNK16, KCNK5, KCNK9, KCNQ1, KCNQ3, KCNS3, KCNV1, KCNV2, KCTD20, KDM2B, KDR, KHDRBS3, KIAA0930, KIAA1549L, KIDINS220, KIF18A, KIF1A, KIF1B, KIF26A, KIF26B, KIF6, KIFBP, KIT, KL, KLF11, KLF9, KLHDC2, KLHL11, KLHL28, KLHL3, KLHL30, KLHL38, KLHL6, KMT2C, KMT2D, KNSTRN, KPNA2, KPNA3, KPNA4, KRT14, KRT17, KRT7, L2HGDH, LAMA3, LAMA5, LAMC1, LAMP3, LAPTM4B, LARP1, LARP4, LATS1, LCT, LDB3, LDLRAD4, LFNG, LGI2, LIG1, LIN7C, LINGO2, LINS1, LLGL1, LLGL2, LMAN1, LMBRD1, LMNB1, LMO3, LMO4, LMOD3, LMTK1, LOXHD1, LOXL1, LPIN1, LRAT, LRATD1, LRGUK, LRIG3, LRIT1, LRRC3B, LRRC4C, LRRC8B, LRRN1, LRRN2, LRRTM3, LRSAM1, LRTM1, LSG1, LSM11, LSM14B, LTB4R, LTBP1, LUC7L, LURAP1L, LY6E, LYSMD3, LYSMD4, LZTFL1, LZTR1, LZTS1, MAFK, MAGI1, MALT1, MAMDC2, MANF, MAP1B, MAP2K6, MAP4, MAP4K3, MAP4K4, MAP4K5, MAP7D3, MAPK10, MAPK6, MAPKAPK3, MAPRE2, MARK2, MAT1A, MATN1, MATN2, MATN3, MATN4, MAU2, MB21D2, MBD3, MBLAC2, MBOAT2, MC1R, MC2R, MCF2, MCHR2, MCM3, MCM4, MCOLN1, MDH1, MDM2, ME1, MECP2, MECR, MED10, MED8, MEMO1, MEST, MET, METAP1, METAP2, METTL16, MEX3D, MFAP3L, MFF, MFGE8, MGA, MGAT2, MGAT4A, MICAL2, MICAL3, MICALL1, MIEF2, MIS18BP1, MKNK1, MKRN2OS, MLKL, MLLT3, MLST8, MLXIP, MMAB, MMD, MMGT1, MMP10, MOB1B, MOB2, MOB3B, MON1A, MORC2, MOSPD1, MPDZ, MPHOSPH10, MPI, MPP4, MRAS, MRC1, MROH1, MRPL1, MRPL20, MRPL43, MRPL48, MRPS14, MRPS22, MRPS23, MRPS25, MRPS27, MRPS30, MSI1, MSRB3, MST1, MST1R, MT-ATP6, MT-CO1, MT-CO2, MT-CO3, MT-CYB, MT-ND1, MT-ND2, MT-ND3, MT-ND4, MT-ND4L, MT-ND6, MTA1, MTAP, MTFR1, MTHFD1, MTHFD1L, MTHFSD, MTMR1, MTPN, MTRF1L, MTSS1, MTUS1, MXI1, MYH15, MYH7, MYH7B, MYL1, MYL12A, MYL2, MYMK, MYO18B, MYO3A, MYO3B, MYOC, MYOM1, MYOM2, MYOM3, MYPN, NAA80, NABP1, NAF1, NALF1, NAP1L1, NARS1, NATD1, NBAS, NBR1, NCAPG, NCAPH2, NCEH1, NCF4, NCK2, NCOA5, NCS1, NDEL1, NDNF, NDRG1, NDST1, NDST3, NDST4, NDUFA5, NDUFAB1, NDUFAF6, NDUFB9, NDUFS1, NDUFS4, NDUFS6, NDUFV2, NECAB3, NEDD4, NEDD4L, NEDD9, NEK3, NEK6, NEMF, NETO2, NEXN, NF2, NFATC3, NFIA, NFIL3, NFYA, NGF, NIN, NIPAL4, NKAIN3, NKTR, NKX2-2, NKX3-2, NKX6-1, NKX6-3, NLGN1, NLGN3, NLGN4X, NLRC5, NMB, NMBR, NMRK2, NMT1, NMUR2, NOB1, NOL6, NOL7, NOLC1, NOP14, NOVA1, NPAS3, NPEPL1, NPLOC4, NPM1, NPNT, NPPA, NPPC, NPTX2, NPY2R, NPY5R, NQO2, NR2C2, NR5A2, NRDC, NRDE2, NRG1, NRGN, NRIP3, NRK, NSA2, NSMF, NSUN4, NSUN5, NT5M, NTAQ1, NTF3, NTN3, NUCKS1, NUDCD1, NUDT13, NUMA1, NUP210, NUP43, NXT2, OCIAD1, ODF1, OGDH, OGDHL, OGFOD2, OIT3, OLIG2, ONECUT2, OR10C1, OR5AS1, OSBP2, OSBPL5, OSGIN2, OSTN, OTOF, OTOGL, OVOL1, P2RX7, P3H2, PABIR1, PABIR2, PACRG, PACSIN1, PACSIN3, PADI1, PALM, PANK3, PAPPA, PAPPA2, PARP6, PASK, PATJ, PAX1, PAX9, PBRM1, PCBP4, PCGF2, PCK2, PCMT1, PCMTD2, PCYOX1, PDAP1, PDCD4, PDE4B, PDE5A, PDE6B, PDE6C, PDE7B, PDE8A, PDE9A, PDHX, PDIA4, PDIA6, PDLIM7, PDPK1, PDXDC1, PEBP4, PENK, PEPD, PFKL, PGC, PGK1, PGRMC1, PGRMC2, PHACTR3, PHAX, PHC3, PHF2, PHF21A, PHF3, PHLPP2, PHYHIPL, PHYKPL, PI4KA, PIERCE1, PIGN, PIGR, PIGT, PIK3R1, PIP4K2B, PITPNA, PITPNM3, PIWIL1, PKIB, PKN2, PKNOX2, PLA2G15, PLA2G7, PLAA, PLAC8L1, PLAG1, PLAT, PLCD4, PLCZ1, PLD1, PLD5, PLEKHA2, PLEKHB1, PLEKHB2, PLEKHD1, PLEKHG1, PLIN4, PLK1, PLP1, PLPBP, PLPP5, PLPPR1, PLXNA1, PLXNA2, PLXNA4, PMM2, PMS2, PNKD, PNN, PNPLA8, POFUT4, POLE2, POLH, POLL, PORCN, POT1, PPARGC1A, PPCS, PPFIA1, PPFIA2, PPFIA4, PPIB, PPIC, PPIF, PPIL2, PPIL3, PPIP5K1, PPIP5K2, PPP1R12B, PPP1R14B, PPP1R14C, PPP1R42, PPP1R8, PPP1R9B, PPP2CA, PPP2R2A, PPP2R3C, PPP3CB, PPP4R1, PPRC1, PPT1, PPY, PRDM12, PRDM14, PRDM5, PRDM6, PRDX4, PRELID3A, PRICKLE1, PRIMPOL, PRKAR1A, PRKAR2A, PRKCA, PRKCB, PRKD1, PRKD3, PRKDC, PRKN, PRLR, PROK2, PROM2, PRPF8, PRR16, PRRG4, PRRX1, PRSS2, PRSS3, PRTFDC1, PSMA4, PSMA6, PSMD7, PSTPIP1, PTAR1, PTCD2, PTER, PTF1A, PTGER2, PTGES, PTGES3, PTGES3L, PTH1R, PTK7, PTN, PTP4A1, PTP4A2, PTPA, PTPMT1, PTPN1, PTPN13, PTPN22, PTPN6, PTPRA, PTPRD, PTPRF, PTPRG, PTPRS, PTPRZ1, PUF60, PUM3, PUS10, PWWP2A, PXN, PYGB, QPCT, QRFPR, QSER1, RAB27A, RAB2A, RAB34, RAB9A, RABEPK, RAD54B, RAD54L2, RAD9A, RAG1, RAG2, RALA, RALGAPB, RAMP1, RAP1GAP, RAP1GAP2, RAP1GDS1, RAP2C, RAPGEF2, RARS1, RASD1, RASEF, RASGEF1C, RASGRF1, RASGRF2, RASGRP3, RASIP1, RASL10A, RASSF1, RAX, RBFOX1, RBFOX2, RBM10, RBM12B, RBM22, RBM26, RBM47, RBMX, RBP2, RBP3, RBP4, RCAN3, RCC2, RCL1, RD3L, RDH11, RDH5, RECQL, REEP3, RELCH, REPS1, RERE, RET, RFESD, RFFL, RGCC, RGMA, RGS17, RGS20, RGS3, RHBDF1, RHNO1, RHOBTB1, RIMBP2, RIMS2, RIMS4, RIOX1, RIPOR1, RLN3, RNF122, RNF123, RNF128, RNF138, RNF139, RNF141, RNF145, RNF170, RNF20, RNF215, RNF220, RNF24, RNF32, RNF38, RNF4, RNPS1, ROCK1, ROCK2, ROGDI, ROM1, RORA, RPAP3, RPE65, RPGR, RPL13, RPL22L1, RPRD1A, RPS15A, RPS19, RPS20, RPS3, RPS6KA5, RRAS2, RSAD2, RSPO3, RSRC2, RSU1, RUFY1, RUNX1T1, RUNX3, RUVBL2, RWDD3, RXFP1, RXYLT1, S100Z, SAMD13, SAMD4B, SAMD5, SAMD8, SAP30, SARDH, SASH1, SAV1, SAXO2, SAXO6, SCAF8, SCAI, SCAMP4, SCARB1, SCD5, SCMH1, SCNN1D, SCRG1, SCRN2, SDC2, SDF4, SDK1, SDK2, SDR16C5, SEC24D, SEC61A2, SEL1L3, SELENOF, SELENOM, SELENOS, SEMA3D, SEMA3F, SENP6, SENP7, SEPTIN11, SEPTIN4, SERAC1, SERINC1, SETD5, SF3B1, SF3B6, SFTPC, SFXN1, SFXN2, SGCD, SGCE, SGK1, SGK3, SGSH, SH2D3C, SH2D4A, SH2D4B, SHISA9, SHMT1, SHTN1, SIRT1, SIRT7, SIVA1, SKAP1, SKI, SKIC3, SKOR2, SLAIN1, SLC11A2, SLC13A1, SLC13A4, SLC13A5, SLC15A1, SLC15A4, SLC16A9, SLC17A6, SLC1A1, SLC20A2, SLC23A1, SLC25A11, SLC25A14, SLC25A28, SLC25A33, SLC25A40, SLC25A5, SLC26A2, SLC26A9, SLC27A4, SLC27A6, SLC29A4, SLC2A11, SLC2A5, SLC2A8, SLC30A10, SLC30A6, SLC34A2, SLC35B4, SLC35D3, SLC35E4, SLC35F4, SLC36A1, SLC38A2, SLC39A12, SLC39A9, SLC41A3, SLC45A4, SLC4A3, SLC5A1, SLC5A9, SLC60A1, SLC6A1, SLC6A7, SLC7A2, SLCO3A1, SLF1, SLF2, SLIRP, SLIT3, SLU7, SLX9, SMAD5, SMAD6, SMARCA1, SMARCA5, SMARCD2, SMC5, SMCR8, SMG6, SMIM20, SMO, SMPD3, SMPD4, SMURF1, SMURF2, SNAI1, SNAP29, SNAP91, SNAPC3, SNRPD1, SNRPE, SNTB2, SNTG1, SNX19, SNX2, SNX24, SNX25, SNX3, SNX6, SOD1, SORBS2, SORCS2, SOS1, SOS2, SOX1, SOX10, SOX13, SOX14, SOX17, SOX18, SOX2, SOX21, SOX4, SOX8, SOX9, SPAG16, SPAM1, SPAST, SPATA7, SPHKAP, SPIDR, SPINK6, SPIRE2, SPOCK3, SPTSSB, SRD5A2, SREBF1, SRFBP1, SRGAP1, SRGAP3, SRI, SRP14, SRPRA, SRRM1, SRRM3, SRSF7, SSBP1, SST, ST3GAL5, ST6GAL2, ST7L, ST8SIA5, STARD3NL, STAU1, STC1, STC2, STK11, STK11IP, STK25, STMN4, STRA6, STRADA, STRIP2, STXBP1, STYX, SUB1, SUCLG2, SUGP2, SULF1, SULF2, SUN1, SUPT20H, SV2C, SVEP1, SYN3, SYNCRIP, SYNE2, SYNGR1, SYNJ1, SYNJ2, SYNPO, SYNPO2, SYT10, SYT16, SYT4, SYT8, TAB2, TAF1B, TAF2, TAF4B, TAFA1, TAFA3, TANGO6, TAPBP, TARS1, TARS3, TATDN1, TBC1D1, TBC1D19, TBC1D4, TBC1D8, TBC1D8B, TBL2, TCEA3, TCERG1L, TCF20, TCF24, TCF7L2, TCIM, TCOF1, TCP1, TCP11L1, TCTN1, TCTN3, TDG, TDP1, TDRD3, TDRP, TEC, TECPR1, TEDC1, TEK, TENM1, TENM2, TENM3, TENM4, TENT5A, TENT5B, TFAP2D, TFEC, TFPI2, TGDS, TGFA, TGS1, THAP4, TIMD4, TKT, TLK2, TLL1, TLL2, TLN1, TLN2, TLR7, TM9SF2, TMA16, TMC5, TMC7, TMCC1, TMCC2, TMED6, TMEM108, TMEM114, TMEM117, TMEM130, TMEM132B, TMEM132C, TMEM14A, TMEM161A, TMEM164, TMEM167A, TMEM171, TMEM178B, TMEM184A, TMEM185A, TMEM231, TMEM237, TMEM254, TMEM258, TMEM26, TMEM266, TMEM42, TMEM65, TMEM67, TMEM71, TMEM94, TMF1, TMTC3, TNFAIP2, TNFAIP8, TNFRSF10B, TNFRSF11B, TNFRSF1B, TNFSF11, TNFSF15, TNIP2, TNIP3, TNNC1, TNNC2, TNNT2, TNNT3, TNPO1, TOGARAM1, TOLLIP, TOR1A, TOR2A, TOR3A, TOX, TPCN2, TPGS2, TPRA1, TPRG1L, TRABD2A, TRAF1, TRAF6, TRAFD1, TRAPPC11, TRAPPC2L, TRAPPC6B, TRIB1, TRIM23, TRIM33, TRIM37, TRIM67, TRIM9, TRMT61A, TRPC3, TRPC4, TRPC5, TRPC6, TRPC7, TRPM1, TRPM3, TRPM6, TRPM7, TRPS1, TRPV2, TSHB, TSLIG1, TSPAN3, TSPAN33, TSPO2, TSPOAP1, TSTD2, TTBK2, TTC1, TTC27, TTC39B, TTLL1, TTLL7, TTPA, TTR, TUBA3E, TUBB1, TUBGCP4, TULP3, TWIST2, TWNK, TXLNB, TXN, TXNRD2, TXNRD3, TYK2, UBA3, UBAC2, UBAP2L, UBE2H, UBE2QL1, UBE2R2, UBE3B, UBE3D, UBLCP1, UBXN2B, UBXN6, UCHL3, UFD1, UGDH, UGT1A1, UGT8, UMOD, UPP1, UQCC5, UQCRB, USH1C, USP10, USP22, USP45, USP48, USP8, UST, UTP23, UTRN, VAMP4, VAT1L, VAV2, VBP1, VCAN, VCL, VCPIP1, VDAC1, VGLL1, VILL, VIP, VMA21, VPS13A, VPS13C, VPS13D, VPS9D1, VTI1B, VWA3A, VWA8, VWC2, VXN, WAPL, WASHC3, WDCP, WDR17, WDR5, WDR7, WDR76, WDR86, WLS, WNT3A, WNT7A, WRAP73, WRN, WRNIP1, WT1, WWC1, WWP2, XBP1, XDH, XG, XKR4, XKR7, XKR9, XPO4, XPO7, XRN2, YARS1, YARS2, YIPF4, YJU2B, YLPM1, YOD1, YTHDF1, YWHAB, YWHAG, YWHAH, YWHAQ, ZBTB2, ZBTB44, ZBTB47, ZC2HC1A, ZC3H14, ZC3HAV1, ZCCHC7, ZDHHC13, ZDHHC14, ZDHHC2, ZDHHC5, ZEB1, ZFAND2A, ZFHX3, ZFHX4, ZFPM2, ZFYVE19, ZFYVE27, ZIC2, ZIC4, ZNF207, ZNF365, ZNF366, ZNF410, ZNF513, ZNF521, ZNF608, ZNF622, ZPBP, ZRANB3

Column: 12711_2023_849_MOESM5_ESM.xls-819-Official_Symbol
Genes (322): ACHE, ACKR2, ADAMTS4, ADAP2, ADGRG5, ADRA1D, ADTRP, AIMP1, AKAIN1, ALX3, AMH, ANKS4B, ANP32B, ANP32E, APELA, APOC3, APOH, ARF5, ARHGAP39, ARID5A, ARL11, ARPC5L, ART4, ATG4A, AZIN2, BATF3, BCAS1, BCL2L15, BCO1, BEND6, BPIFB2, BPIFB3, BPIFC, C11orf52, C14orf39, C15orf62, C1QL4, C1QTNF7, C1orf115, CA4, CALML3, CALN1, CAPG, CARMIL3, CCKBR, CCL17, CCL21, CCN2, CCR9, CD24, CD28, CD34, CD5, CD86, CD93, CEBPZOS, CERS3, CFAP68, CIMIP2A, CLK3, CNTD1, CNTF, COXFA4L3, CPN2, CRKL, CRNN, CRYBA4, CSF2RA, CSNK2A2, CTNNA3, CTXN2, CWH43, CYSLTR2, DERL3, DEXI, DMTN, DNAI1, DNMT3B, DSN1, DSTN, EDA2R, ELK4, EME2, EMX1, ENG, EPHA1, EVI2A, FAM110D, FAM174A, FAM20B, FAM240B, FBXO39, FCER1G, FEM1A, GATD1, GBE1, GFRAL, GHRL, GIMD1, GIN1, GJA4, GKN2, GLUL, GNAT3, GNB3, GNLY, GPAM, GPR82, GSC2, GUCA2A, HDGFL3, HEYL, HHLA2, HMGN4, HOXA4, ICOS, IFITM3, IFNA1, IFNAR1, IFNW1, IL12A, IL13, IL13RA1, IL19, IL20RB, IL22RA2, IL2RA, IL4, IL5RA, IL6R, IL7, IL7R, INHBC, IRF5, ISLR, ITGA2B, JUND, KCNC3, KCNE5, KCNG1, KCNIP2, KCTD19, KCTD21, KIF24, KIRREL3, KLRD1, KPNA7, KRAS, KRT20, LAT2, LDB2, LMCD1, LRRC15, LSMEM1, LTC4S, LY86, MAMLD1, MAP2K2, MAPRE3, MARCKSL1, MC4R, MEPE, METTL8, MFNG, MGAT4C, MGP, MICALL2, MLANA, MLN, MRPL33, NCMAP, NDUFB4, NECTIN4, NEU2, NFKBIB, NKIRAS1, NLGN2, NMNAT3, NMS, NPPC, NPVF, NREP, NRG4, NSG1, NXPH4, OIP5, OLFML1, OPHN1, P2RY6, PAOX, PAQR7, PCBD2, PCGF1, PCP4L1, PEAK1, PET117, PGCKA1, PIGY, PKIG, PLA1A, PLAC9, PLAGL1, PLAGL2, PLSCR5, PMAIP1, POU3F4, PRNP, PROCR, PRTG, PSCA, PTTG2, RAB29, RAB36, RAB7B, RAD51B, RAD9B, RAMP3, RANBP3L, RASGEF1A, RBBP4, RBM43, RBP5, REG4, RFX8, RGS13, RGS21, RGS9, RIMS3, RNASEL, RNPEPL1, RSRP1, S100A10, SACK1A, SAPCD2, SDR42E2, SESN2, SETDB2, SFN, SFTPA1, SH2D1A, SH2D5, SHLD2, SIAH3, SIPA1, SIRPA, SLC16A2, SLC25A37, SLC27A3, SLC30A3, SLC6A12, SLC6A4, SLITRK4, SLN, SMIM3, SMIM5, SMKR1, SNTN, SPNS3, SPP2, SPSB4, SSBP4, SSTR4, SSTR5, ST6GALNAC3, STAMBPL1, STIM2, STK17B, STK35, STMN1, STOML3, TAAR5, TACR2, TACR3, TBX15, TBX22, TEAD4, TECRL, TEKT5, THAP9, THY1, TIPE1, TLCD1, TMEM100, TMEM120A, TMEM154, TMEM158, TMEM200B, TMEM207, TMEM268, TNFRSF13B, TNFRSF13C, TNFRSF8, TNFRSF9, TNFSF8, TPM3, TRABD2B, TRAT1, TSPAN19, TTC24, UAP1L1, UCN, UPK3B, UQCR11, USP35, USP46, UTS2B, VAPB, VPS37C, VPS37D, VSIG1, VTCN1, WFDC2, WFIKKN1, XAF1, XCL1, ZBTB45, ZBTB5, ZC2HC1B, ZC3H12D, ZNF467, ZNF469, ZNF831

Column: 12711_2023_849_MOESM5_ESM.xls-1160-Official_Symbol
Genes (334): ACHE, ACKR2, ADAMTS4, ADAP2, ADGRG5, ADIRF, ADRA1D, ADTRP, AIMP1, AKAIN1, ALLC, ALX3, AMH, ANKS4B, ANP32B, ANP32E, APELA, APOC3, APOH, ARF5, ARHGAP39, ARID5A, ARL11, ARPC5L, ART4, ATG4A, ATP5MJ, AZIN2, BATF3, BCAS1, BCL2L15, BCO1, BEND6, BPIFB2, BPIFB3, BPIFC, C11orf52, C14orf39, C15orf62, C1QL4, C1QTNF7, C1orf115, CA4, CALML3, CALN1, CAPG, CARMIL3, CCKBR, CCL17, CCL21, CCN2, CCR9, CD24, CD28, CD320, CD34, CD5, CD86, CD93, CDKN2A, CEBPZOS, CERS3, CFAP68, CIMIP2A, CLK3, CNP, CNTD1, CNTF, COXFA4L3, CPN2, CRKL, CRNN, CRYBA4, CSF2, CSF2RA, CSNK2A2, CTNNA3, CTXN2, CWH43, CYSLTR2, DEFB1, DERL3, DEXI, DMTN, DNAI1, DNMT3B, DSN1, DSTN, EDA2R, ELK4, EME2, EMX1, ENG, EPHA1, EVI2A, FAM110D, FAM174A, FAM20B, FAM240B, FBXO39, FCER1G, FEM1A, GATD1, GBE1, GFRAL, GHRL, GIMD1, GIN1, GJA4, GKN2, GLUL, GNAT3, GNB3, GNLY, GPAM, GPR82, GSC2, GUCA2A, HDGFL3, HEYL, HHLA2, HMGN4, HOXA4, ICOS, IFITM3, IFNA1, IFNAR1, IFNW1, IL12A, IL13, IL13RA1, IL19, IL20RB, IL22RA2, IL2RA, IL3, IL4, IL5, IL5RA, IL6R, IL7, IL7R, INHBC, IRF5, ISLR, ITGA2B, JUND, KCNC3, KCNE5, KCNG1, KCNIP2, KCTD19, KCTD21, KIF24, KIRREL3, KLRD1, KPNA7, KRAS, KRT20, LAT2, LDB2, LMCD1, LRRC15, LSMEM1, LTC4S, LY86, MAMLD1, MAP2K2, MAPRE3, MARCKSL1, MC4R, MEPE, METTL8, MFNG, MGAT4C, MGP, MICALL2, MLANA, MLN, MRPL33, NCMAP, NDUFB4, NECTIN4, NEU2, NFKBIB, NKIRAS1, NLGN2, NMNAT3, NMS, NPPC, NPVF, NREP, NRG4, NSG1, NXPH4, OIP5, OLFML1, OPHN1, P2RY6, PAOX, PAQR7, PCBD2, PCGF1, PCP4L1, PEAK1, PET117, PGCKA1, PIGY, PKIG, PLA1A, PLAC9, PLAGL1, PLAGL2, PLSCR5, PMAIP1, POU3F4, PRNP, PROCR, PRTG, PSCA, PTTG2, RAB29, RAB36, RAB7B, RAD51B, RAD9B, RAMP3, RANBP3L, RASGEF1A, RBBP4, RBM43, RBP5, REG4, RFX8, RGS13, RGS21, RGS9, RIMS3, RNASEL, RNPC3, RNPEPL1, RSRP1, S100A10, SACK1A, SAPCD2, SCT, SDR42E2, SESN2, SETDB2, SFN, SFTPA1, SH2D1A, SH2D5, SHLD2, SIAH3, SIPA1, SIRPA, SLC16A2, SLC25A37, SLC27A3, SLC30A3, SLC6A12, SLC6A4, SLITRK4, SLN, SMIM3, SMIM5, SMKR1, SNTN, SPNS3, SPP2, SPSB4, SSBP4, SSTR4, SSTR5, ST6GALNAC3, STAMBPL1, STIM2, STK17B, STK35, STMN1, STOML3, TAAR5, TACR2, TACR3, TBX15, TBX22, TEAD4, TECRL, TEKT5, THAP9, THY1, TIPE1, TLCD1, TMEM100, TMEM120A, TMEM154, TMEM158, TMEM200B, TMEM207, TMEM268, TNFRSF13B, TNFRSF13C, TNFRSF8, TNFRSF9, TNFSF8, TPM3, TRABD2B, TRAT1, TSPAN19, TTC24, UAP1L1, UCN, UPK3B, UQCR11, USP35, USP46, UTS2B, VAPB, VPS37C, VPS37D, VSIG1, VTCN1, WFDC2, WFIKKN1, XAF1, XCL1, ZBTB45, ZBTB5, ZC2HC1B, ZC3H12D, ZNF467, ZNF469, ZNF831
